Paper: PMC8102805
Source: Rummagene, which extracts columns of genes from supplementary tables. Genes are given as human symbols even where the study used another organism, and not in the table's order.

Column: mmc2.xlsx-Supplemental_Table_S11-Unnamed_5
Caption: Supplemental Tables S1–S16
Genes (29): ACTL6A ADAR AR ARID1A CAPRIN1 CDC5L CLINT1 DDX3X EP300 ERG EWSR1 HNRNPF HSP90B1 ILF2 NCOA2 NCOA6 PRDX4 PRPF19 PYCR1 RACK1 SAFB SMARCA2 SMARCA4 SMARCB1 SMARCC2 SMARCD2 SMARCE1 TOMM22 WDR5

Column: mmc2.xlsx-Supplemental_Table_S11-Unnamed_6
Caption: Supplemental Tables S1–S16
Genes (9): ACTL6A ARID1A EWSR1 SMARCA2 SMARCA4 SMARCB1 SMARCC2 SMARCD2 SMARCE1
